Paper: PMC5349099
Source: Rummagene, which extracts columns of genes from supplementary tables. Genes are given as human symbols even where the study used another organism, and not in the table's order.

Column: mic-02-262.nxml--Human_gene
Caption: Yeast models of PDalpha-synucleinLRRK2DJ-1ParkinPink1VPS35, or PARK17EIF4G1ATP13A2
Genes (8): PARK7, LRRK2, PINK1, ATP13A2, PRKN, VPS35, SNCA, EIF4G1

Column: mic-02-262.nxml--Human_protein
Caption: Yeast models of PDalpha-synucleinLRRK2DJ-1ParkinPink1VPS35, or PARK17EIF4G1ATP13A2
Genes (5): EIF4G1, LRRK2, PARK7, ATP13A2, SNCA
